Paper: PMC9361616
Gene lists read by software from the paper's tables and supplementary files (Rummagene). Names were converted to human gene symbols, whatever the organism studied; row order is not kept.

Column: 13578_2022_858_MOESM2_ESM.xlsx-工作表1-Unnamed_2
Caption: 415 overexpressed proteins in GC tumors from our iTRAQ quantitative proteomic database (Additional file **2**)  Additional file 2: Table S1. The 415 overexpressed proteins in GC tumors from our iTRAQ quantitative proteomic database
Genes (410): HNRNPU PRKDC SMC3 GTF2A1 XRCC1 SLIRP DDX18 TSR1 PAICS MCM3 LCN2 POLR1A RFC5 CPPED1 DEK POLR1C SLC27A2 COMMD3 MRTO4 TRIM28 ADNP HCFC1 SYNGR1 PRPF8 CMTR1 MAN1A1 COL12A1 UBAP2L RFC4 SRSF7 RBM4B SNRPB ARMC10 GK LUC7L2 MRPL23 HSPBP1 BRIX1 CKM LIG3 CHTF8 SF3A2 NSUN2 SYNCRIP ACTL6A MGAT5 PSAT1 SNRPA1 POTEE RAD21 VIL1 RFC2 RBM14 MCM4 AGMAT H2BC26 MRPL12 PNPT1 IPO4 H2BC12 ACAD10 PPID ALDH5A1 C4BPA PPP4C MRPL11 TMEM177 NUP153 MYO7B THY1 DPEP1 KRT10 S100A10 CD55 CSTF3 IFITM1 PAFAH1B3 RAB25 MAGED2 SERPINA7 CNN3 CPSF1 PYCR3 HNRNPL CLDN3 MAGED1 KPNA2 VTI1B AAAS PES1 LACTB2 THEM6 DDX6 NUP35 CHMP4C PUS7 RRS1 MCM7 PNN HEATR1 ZC3H15 TIA1 TCOF1 MFN1 MACROH2A1 SLC25A15 STX6 RRM1 AMACR HLA-C H2BC11 ABCB10 HNRNPDL PLBD1 SRSF1 MCM5 PRP4K ACAA2 TOP2A PLRG1 TFRC RMND1 SSRP1 PFN2 MTCH2 GTF2F2 RBM39 MCM6 DNAAF5 RB1 TRMT112 RRP12 RPL37A NUP210 GTF2E1 MGMT PIGU TJAP1 DDC C1QC PPL NOC2L MAP7 KRT17 TMEM70 XPO5 HLA-B SUMO2 ANXA13 STRBP THOP1 ABHD11 PKP3 APOE CHD4 LSM2 MCM2 WDR18 TKTL1 GPD1 DBN1 IRF2BP2 CEACAM5 SMC2 PKP2 TRMT5 IMP4 NOL11 PDF AGPAT5 TIMM8A WDR3 CDH17 TMEM176B SNRPD3 KRT9 CEACAM6 CSTF2 MISP MRPL15 ADAR CDK1 BANF1 GALM DARS2 MIPEP DGAT1 MRPL43 NAT10 SNRNP200 KRT2 DDX39A NCSTN BCL2L1 MAGOH RBMX COXFA4L3 IGF2BP3 ADCK5 FAM20B CCDC32 ATP6V1C1 SMARCA4 HLA-A CHMP2B DEFA1B SMARCA5 PODXL WBP11 GEMIN4 IGF2BP1 DDX21 NARS2 DDX51 TEX10 STAU1 NUDCD1 TXNRD2 PTGES B3GNT6 APOC1 HNRNPA1 HNRNPA2B1 RAN NMNAT3 SFPQ FABP1 SLC2A1 CORO2A ALDH1A2 IQGAP3 PUM3 OXA1L NGDN DIS3 SRSF2 NAA20 PBDC1 RSL1D1 RBBP7 FABP2 NOLC1 HSPA14 GRB7 DIDO1 SERPINB6 GATAD2B STMN1 ASS1 NAE1 DMBT1 CDK2 BCLAF1 DDX27 FASTKD5 BCCIP CHERP KRT6B SNRPB2 POF1B DECR2 NOP2 RBM3 PPIC DDX50 TAF9 U2AF1 SUPT16H MED4 ZFP91 ARSL EDF1 ACOT7 SUPV3L1 DHX9 PON2 STAMBPL1 DKC1 DDX54 TDRKH GPRC5A BAG2 OTC SERPINB5 SARNP NCBP1 REEP6 GLS PUS1 MYBBP1A NUCLEOLIN HNRNPAB ELANE TBL3 MAP2K2 HNRNPH3 GEMIN5 NONO MRPS24 FBLL1 NUP107 SRSF3 TMPO GPKOW KPNA1 PGRMC1 GPA33 BRD4 DOCK6 CYP27A1 MRPL24 AFDN EPPK1 GSDMB KHDRBS1 TSLIG3B KRT1 ELOVL1 CDC5L CPNE2 SLC12A9 POLDIP3 SLC1A5 HKDC1 FYN MARS2 AFM HNRNPA3 HSPA2 NOP56 DAZAP1 PLOD3 ITGA2 MTHFD1L CSPG4 RPRD1B ECSIT SRP14 ELAVL1 EWSR1 HTATSF1 BYSL VWA1 DRG1 PADI2 HNRNPH1 CPSF6 ATP6V1C2 NNMT GTF2F1 G3BP1 MAPK13 CPSF3 PLOD2 NAA25 PRORP THBS1 SCPEP1 SRSF10 PEX1 CTBP2 ABCB6 SORBS2 SRSF6 DHX16 CT45A2 TOP1 LIG1 SNU13 TMEM14C ATE1 PREP GNL1 CTNNBL1 SF3B6 F2 SAFB SF1 ATP1B3 ERBB2 FN1 STXBP1 MT-ND6 RPL7L1 UCHL3 CA1 PTCD1 H2AX LRWD1 RPF2 SRRT LSM7 CALM3 DDX47 SRSF5 TMT1B ACLY GALC SNRPA USH1C DDX28 DSC2 SUPT6H PPIL1 SRRM2 PRPF19 MRPL19 HSPH1 PDP1 GLYR1
